Source: Rummagene, which extracts columns of genes from supplementary tables. Genes are given as human symbols even where the study used another organism, and not in the table's order.

Genes (10): CD274 CXCL10 CXCR4 FSCN1 IGF2BP1 MYC POU5F1 SOX10 SOX9 WNT4
Column: pone.0355606.s001.docx-0-Gene_name

Paper: PMC13521371
